Paper: PMC10957481
Gene lists read by software from the paper's tables and supplementary files (Rummagene). Names were converted to human gene symbols, whatever the organism studied; row order is not kept.

Column: 41591_2024_2808_MOESM1_ESM.pdf-15-Unnamed_0
Genes (17): ATM, CDKN2A, CDKN2B, KDM5A, KEAP1, KRAS, MCL1, MPL, MTAP, MYCL, NF1, NKX2-1, PIK3CA, RAC1, RBM10, STK11, TP53

Column: 41591_2024_2808_MOESM1_ESM.pdf-16-Unnamed_0
Genes (17): CCND1, CDKN2A, CDKN2B, ERBB2, FGF19, FGF3, FGF4, KDM5A, KRAS, MCL1, MTAP, MYC, NKX2-1, RICTOR, SMARCA4, STK11, TP53
